Paper: PMC8073346
Source: Rummagene, which extracts columns of genes from supplementary tables. Genes are given as human symbols even where the study used another organism, and not in the table's order.

Column: cancers-13-01972.nxml--Antibody
Caption: Correlation among selected DNA repair deficiency biomarkers and tumor microenvironment immune markers were examined (**Table 3**)  Correlation analysis for biomarkersp53PARPATMH2AxPTENFANCD2CD4CD8CD68FOXp3PD-L1PD-L2
Genes (10): PDCD1LG2, CD274, H2AX, FANCD2, CD8A, PTEN, CD68, CD4, ATM, FOXP3

Column: cancers-13-01972.nxml--Unnamed_0
Genes (8): ATM, CD4, CD8A, FANCD2, CD68, CD274, PTEN, PDCD1LG2
